Paper: PMC8027439
Gene lists read by software from the paper's tables and supplementary files (Rummagene). Names were converted to human gene symbols, whatever the organism studied; row order is not kept.

Column: 41422_2020_385_MOESM10_ESM.xlsx-Upregulated_genes-Supplementary_information_Table_S4_DEGs_identified_by_RNA-seq_analysis_of_hMSCs_related_to_Supplementary_information_Fig_S5
Caption: Table S4
Genes (298): PSG4, KLHDC7B, CSMD3, TNFRSF19, SPP1, PID1, CPM, SCIN, KCNS1, NCOA7, PTGS1, RBM24, SERPINB8, ADAMTS19, ICAM1, ZNF354C, SLC38A1, E2F7, CKB, SEPTIN5, SEMA6D, GPRIN3, MANF, PRNP, TUBE1, IL33, FLT1, GALNT6, MYDGF, NOVA2, INPP5D, APCDD1L, INHBE, LPAR1, CXCL6, RNASE1, MTSS1, EEF1A2, RGS20, CEBPG, ANPEP, EPHA4, FRMPD4, NPTX1, SLC39A4, TBX2, KCNC4, DNAJB9, GCH1, SLC7A11, PSG5, SULT4A1, CCN4, HHEX, LRRC15, MSTO1, COPZ2, DLX6, CPZ, PDGFD, ATP6V1C2, TSPAN11, C1R, LEF1, PKD1L1, TSPEAR, TNFSF4, SPOCK1, VLDLR, PSG1, NRG1, ABCC3, ULBP1, ERO1B, C5orf46, ADRB2, ABCG2, PCK2, ADM2, FOXF2, TSLP, NETO1, RELB, TRPV2, SLC43A2, CXCL1, SHC4, RAB27B, TNFRSF10C, TNFRSF11B, FOXF1, CXCL3, BIRC3, COL4A6, HYOU1, IGFBP5, GDF6, GPRC5B, SLC7A14, INPP4B, RAB11FIP1, DNAJC6, GRIA1, VAMP5, FYB1, PLAU, USP53, MTHFD2, CTH, CYTL1, GPAT3, PCDHB13, SLC2A6, HSP90B1, ARFGEF3, THY1, FSTL5, PNP, ELAVL2, VSTM4, CXCL2, POSTN, PDIA4, CLDN1, FGF7, ZNF555, NID2, STOM, MFAP5, PRDX6, MAP3K5, DNAJB11, JDP2, ASPHD1, CLEC11A, FICD, ITGB5, ZNF804A, HR, C1S, CLEC2B, LRFN5, TOX2, TUBB3, EOLA1, PCDHB14, DNAH5, SELENOK, PRDM1, S100A6, TENM1, SESN2, ARHGEF4, GABRA2, CEBPZOS, SRPX, HEPH, ATF7IP2, CXCL5, HSPA5, SEL1L, LACC1, OPN3, PCDH9, OLR1, DERL2, SNX22, DDI1, KRTAP1-5, ZNF880, OSGIN1, SLC3A2, WNT5A, HBB, AMIGO2, ATP8B4, SEMA5A, PDE5A, DNAH12, STK32B, LAMTOR3, RBM20, SLC22A31, S1PR3, MOV10L1, SNCA, PIM2, TBX1, LAMA3, PLXNB3, MMP1, PIGA, DNAJB5, KCNJ2, VSIR, DNAJC3, ADGRE5, CXCL8, CHI3L2, MME, COXFA4L2, KRT19, PSAT1, CHAC1, LURAP1L, DPYSL3, PIEZO2, CRELD1, SEMA3D, TNFRSF10A, C3, MOSPD2, EYA1, C1QTNF1, GEMIN5, AARS1, EREG, RAB3D, NLGN1, FHOD3, GPNMB, MAP2, TMEM200C, CD44, TRIB3, CDH15, CDK2AP2, LRATD1, DDIT3, SERPINB2, PRSS12, PDIA6, CFLAR, DHRS3, AKR1B1, MICA, CRELD2, ELFN2, TNFAIP6, TRIM55, FLRT3, CCND2, HERPUD1, COL4A5, DLX5, ALDH1L2, DDIT4, WARS1, CLCA2, TFAP2A, NOMO3, BMP2, TMEM50B, ANKRD29, WNT10A, SLC33A1, LONRF2, CILP2, UQCC6, ZFPM2, SH3TC2, TBX3, ITGA8, DKK3, PAX3, TXNRD1, PLOD3, MFSD2A, LHX8, ABLIM3, CTSS, SLC39A14, TENT5A, ASNS, IL6, RASGRF2, DAB1, PCDH19, LCN9, SDF2L1, SNTB1, NUTM2E, CBS, P2RX6, GREM2, L1CAM, GFRA1, SYVN1, PSMG3, TNFSF18, PTPRU, FOXG1, ITGA2, SLC7A5, MXD1, ANKRD1, GFOD1, SYNGR2

Column: 41422_2020_385_MOESM10_ESM.xlsx-Upregulated_genes-Unnamed_1
Caption: Table S4
Genes (298): MAP2, LONRF2, MANF, LEF1, CRELD2, TMEM50B, SEMA5A, NETO1, CFLAR, ADRB2, CDK2AP2, DNAJB9, PTPRU, GPAT3, CDH15, DNAJB11, AARS1, SYVN1, UQCC6, STK32B, TUBE1, SLC38A1, SH3TC2, KCNJ2, OSGIN1, ASPHD1, USP53, TRIM55, VSTM4, PDE5A, PDIA6, CPZ, MYDGF, CCN4, FRMPD4, MXD1, HR, SEMA6D, SRPX, NRG1, PCDH9, IGFBP5, TFAP2A, TSPAN11, CEBPZOS, CTH, TNFSF18, GPNMB, IL33, SLC2A6, DNAJB5, LURAP1L, FLRT3, MME, TNFRSF11B, ARHGEF4, TBX2, CRELD1, ANPEP, DKK3, APCDD1L, CXCL1, CBS, VLDLR, OLR1, GALNT6, VSIR, INPP4B, C3, SLC7A14, SNCA, AMIGO2, RAB3D, S1PR3, CXCL3, E2F7, C1QTNF1, LAMA3, TNFAIP6, ADAMTS19, NUTM2E, ABCG2, C1R, RBM24, PCDH19, PSG4, MOV10L1, POSTN, MFAP5, CXCL2, PSG1, TRIB3, IL6, HSP90B1, SOD2, L1CAM, MSTO1, KRTAP1-5, TNFRSF10C, ABLIM3, CKB, NCOA7, PRDM1, KLHDC7B, GFRA1, COL4A5, SLC43A2, DLX6, CHI3L2, GREM2, LRRC15, CD44, DPYSL3, LHX8, PKD1L1, PSMG3, ZFPM2, GEMIN5, EEF1A2, ZNF880, RBM20, HYOU1, ATP6V1C2, NOVA2, JDP2, TSLP, FOXG1, TENM1, PRNP, PDIA4, COXFA4L2, NID2, ARFGEF3, HEPH, FICD, EPHA4, GDF6, RELB, DDI1, RAB27B, COPZ2, P2RX6, DNAH5, WNT5A, TUBB3, SYNGR2, RAB11FIP1, SPOCK1, VAMP5, RNASE1, PLAU, AKR1B1, TENT5A, FYB1, ASNS, PAX3, HHEX, FLT1, ALDH1L2, CILP2, LRATD1, SLC7A11, NOMO3, PSAT1, SLC39A4, ADM2, S100A6, MTHFD2, ELFN2, GPRC5B, ZNF354C, DERL2, PLXNB3, NPTX1, MAP3K5, ATP8B4, TNFRSF10A, DNAJC6, CCND2, CLEC11A, PNP, NLGN1, SEL1L, LAMTOR3, BIRC3, SERPINB8, SCIN, TXNRD1, PRSS12, RASGRF2, SULT4A1, MICA, CXCL6, ATF7IP2, ITGA2, CSMD3, PDGFD, FHOD3, DDIT3, PCK2, EOLA1, LACC1, CXCL8, MFSD2A, GCH1, DNAJC3, ANKRD29, SNX22, HERPUD1, PIEZO2, C5orf46, TBX3, PIGA, DLX5, GFOD1, CYTL1, TSPEAR, BMP2, ULBP1, TRPV2, TNFRSF19, SHC4, TNFSF4, TMEM200C, SLC22A31, FOXF1, CLCA2, SEMA3D, PID1, RGS20, CLDN1, PSG5, SERPINB2, ERO1B, CXCL5, EYA1, HBB, CPM, KCNS1, DDIT4, WARS1, SPP1, DNAH12, PCDHB13, SDF2L1, EREG, ICAM1, SLC33A1, ELAVL2, SESN2, ANKRD1, LPAR1, SLC39A14, HSPA5, CEBPG, GRIA1, COL4A6, LCN9, MMP1, PLOD3, DHRS3, PCDHB14, SLC7A5, ITGA8, PIM2, LRFN5, KCNC4, INPP5D, THY1, MOSPD2, GABRA2, FGF7, DAB1, C1S, SELENOK, ADGRE5, MTSS1, PRDX6, TBX1, ABCC3, CHAC1, STOM, ITGB5, TOX2, OPN3, FSTL5, CLEC2B, GPRIN3, FOXF2, SLC3A2, ZNF804A, CTSS, PTGS1, WNT10A, INHBE, ZNF555, KRT19, SNTB1

Column: 41422_2020_385_MOESM10_ESM.xlsx-Downregulated_genes-GeneID
Caption: Table S4
Genes (408): NUF2, BMPER, PWWP3B, SKIDA1, HMMR, CCDC34, MDFI, CACNA1H, MAP2K6, CAVIN2, SH2D3C, PTPRE, BNC2, MAF, TGFB2, KRT7, ZNF367, CDKN2C, PPFIA2, PTGER4, CRISPLD1, FUT4, HAS2, IFI44, KIF20B, MN1, FZD3, ADAM12, GFPT2, SPC24, COL16A1, SPC25, FANCD2, CKAP2L, PIF1, FANCI, DLGAP5, TIMP3, ST6GAL2, LTBR, SCN2B, H2BC15, TOP2A, RGS4, FANCA, PPARGC1A, PLK4, PLA2R1, CENPK, SYNE2, ADORA1, ADAMTS2, C21orf58, SGO2, F3, TMEM119, CPNE8, IFI44L, TPX2, ACTG2, CDH23, ZMAT1, KIAA1755, WDR62, LIN28B, BUB1, TNS4, CDCA2, MYO1D, CENPF, SGK1, EDIL3, CA11, SCN4B, RAD51AP1, TRIM59, CDC20, H2AC13, PABPC4L, GAS1, PRC1, ITGBL1, FZD4, GRPR, PTTG1, PIMREG, KSR1, ROR2, GTSE1, KRT80, RACGAP1, FOXC2, ARHGAP28, CDK14, SHISA2, TTK, KIF2C, ZNF22, NEK2, SDC2, KRT8, SLC22A23, DPPA4, PNMA8A, SPTB, MBP, SERTAD4, SKA1, RARB, PCLO, AURKB, CCBE1, ROR1, EBF1, BRIP1, FGG, SPTLC3, CENPH, SYNDIG1, PSD4, PBK, BMPR1B, ACACB, MKI67, FRRS1L, TNNT1, PAX8, XPNPEP2, CSGALNACT1, GAS2L3, MCM3, PRUNE2, DEPDC1, DNAH7, APLN, CMBL, CDKN3, PARPBP, EPB41L4B, ZNF626, KIF18A, TIE1, HAPLN1, CEP55, CHD7, ZIC2, BGN, C6orf163, SORBS2, C2CD4C, MEST, TACC3, PLK1, ZIC5, FOXC1, HJURP, DYSF, FOXM1, SCG5, CDCA8, CDC25C, PCLAF, CGNL1, MAP3K9, SLC9A9, LGR4, PLCL2, FAM13C, PDE1C, PLXNA4, C11orf87, ACKR3, PKMYT1, NCAPH, NUSAP1, EPHA7, CAPN12, COL21A1, GINS2, KIF18B, ZNF138, COL25A1, RRM2, FNDC5, PALMD, APOL1, KNL1, CDCA5, ARHGEF6, ZNF471, CIT, ECSCR, PIAS2, GAS7, EGR3, RORA, RNASEL, CSRNP3, ARHGAP11A, KIF15, LIPG, SVEP1, MPZL2, PCDH17, NETO2, TMEM255A, CDH4, NCALD, SAMD5, KCNQ3, SOCS3, FIBIN, KIF4A, BACE2, POLQ, KIF11, ID4, H1-5, GAP43, HIC1, MYH15, KIF23, KBTBD11, WDR76, TFAP2C, HTR1D, MET, BRCA2, PRKG1, CNTN1, SMIM8, ESCO2, ORC6, EPHB6, MGMT, OLFML1, SMOC1, VWDE, TENM2, FOXP2, SORCS2, RCN3, ADAMTS15, AEBP1, CLMN, MAPK10, HFM1, EMB, STXBP2, IQGAP3, SLC12A7, RUNX1T1, HLA-B, CLSPN, BRCA1, FAT3, PLPP3, CYRIA, EZH2, PDE3A, BLM, PER3, MMP23B, PLEKHG3, MIS18BP1, MAD2L1, SACK1D, MCM6, ENPP2, ASF1B, H3C4, FOXO1, GUCY1B1, TROAP, ARHGAP26, ZWINT, LMNB1, GLI2, TP53I11, ENPEP, PPL, H3C13, ARHGDIB, PIM1, NCAPG, H2BC13, SIX1, DEPDC1B, PODXL, CDK1, H2AC11, SLC4A4, PRICKLE1, FAM111B, PKNOX2, PKP2, MCM10, COL6A3, PPP1R9A, NEFM, TNFSF15, ASS1, GDF5, FKBP5, ST8SIA4, AGTR1, TK1, PARP8, OPCML, KIAA1671, DMD, HMGB2, ZNF559, ORC1, KCNT2, OMD, MPP4, EPHA5, SLC2A14, CDCA7, PDE10A, PGM2L1, CPQ, RELN, UBE2C, BBOX1, ATAD2, SYT12, SHOX2, CXADR, SHCBP1, ASPM, PTPN3, CENPU, E2F8, SLITRK5, CCNA2, RADIL, NDC80, PDE3B, LGALS9, TRIM58, NTNG1, RHOJ, TMTC2, SVIL, BUB1B, LZTS1, VSNL1, PRDM8, E2F1, KIF20A, CDC45, XRCC2, CCDC88C, NLGN4X, MYBL1, LSAMP, PYROXD2, INSYN2B, ZNF385D, TNC, TRH, COL15A1, MEGF6, PKDCC, RGMA, MPZL3, MELK, CENPE, H1-3, KIF14, ARSI, CPA4, ITGA10, TMSB15A, EBF2, PLP1, KIF21B, DGKI, H3C12, BCL11A, UCP2, TEK, KIF26A, CCNB2, DTL, EGR1, NR1D2, IFIT1, MYBL2, DKK2, GPC6, ANLN, PHACTR1, MCM5, ITGB4, ID1, SFMBT2, BOC, CENPA, H2BC11, PRKAA2, GABRA3, SPAG5, FUOM, KIF22, CPXM1

Column: 41422_2020_385_MOESM10_ESM.xlsx-Downregulated_genes-Symbol
Caption: Table S4
Genes (410): EGR1, ZNF138, ZNF626, CENPU, C21orf58, FZD4, H2BC11, VSNL1, GUCY1B1, SMOC1, SHISA2, KRT7, EPB41L4B, KIF18B, UBE2C, XPNPEP2, TPX2, APOL1, TFAP2C, MYO1D, TRH, AGTR1, NETO2, DPPA4, BMPR1B, TMEM255A, MIS18BP1, CHD7, PLXNA4, PSD4, BRCA2, SERTAD4, PPARGC1A, RELN, DLGAP5, E2F1, HJURP, UCP2, FAT3, CENPA, NTNG1, HAS2, RGS4, GAP43, CCNB2, MGMT, GRPR, MYH15, PIMREG, ANLN, EGR3, CDCA7, CDC25C, EBF1, POLQ, PAX8, SHCBP1, PPP1R9A, AURKB, PALMD, CENPF, MCM6, RORA, TOP2A, ASF1B, EPHA5, SYNDIG1, INSYN2B, CKAP2L, TNFSF15, CCDC88C, BUB1, DEPDC1B, TMSB15A, CDK14, CCNA2, KRT8, RNASEL, ITGA10, KCNT2, MKI67, RADIL, CENPK, VWDE, NEFM, ZMAT1, RGMA, ORC1, ZNF22, LGR4, ZNF367, COL15A1, TK1, MPZL3, FOXC2, PIF1, BLM, FOXC1, CPQ, PTTG1, NUSAP1, HIC1, MELK, KIF21B, DYSF, CPNE8, NR1D2, HMGB2, MAD2L1, MAPK10, NCAPH, CEP55, TMEM119, EMB, MCM10, GAS2L3, ARHGEF6, TRIM59, HMMR, CDC45, ID1, H2BC13, STXBP2, ADAMTS2, KIF22, ARHGAP26, FANCD2, SPTB, FZD3, IFI44, PTPRE, RARB, TP53I11, CLSPN, NUF2, SCN4B, CPA4, XRCC2, PCLO, TROAP, FANCA, DKK2, CENPE, PKP2, BMPER, ADORA1, ARHGAP28, BBOX1, SORCS2, PLPP3, GABRA3, KSR1, KCNQ3, ITGBL1, COL21A1, C11orf87, CDH23, CDKN3, SGO2, LSAMP, SFMBT2, TIE1, GAS1, SPC25, ADAMTS15, SH2D3C, SYNE2, ACKR3, KIF15, CDCA5, HTR1D, IQGAP3, GFPT2, TENM2, KIF18A, PHACTR1, H2AC13, CRISPLD1, PODXL, EBF2, LZTS1, FRRS1L, LIPG, ZWINT, PARPBP, PKDCC, SYT12, CENPH, DNAH7, TGFB2, ARHGAP11A, ITGB4, CDKN2C, GAS7, LTBR, PIAS2, CCBE1, ENPEP, NPEPL1, GPC6, MAP3K9, H3C13, ID4, MPZL2, PRC1, FAM111B, CYRIA, E2F8, H1-3, BNC2, BUB1B, CLMN, PLK4, F3, TEK, TRIM58, ST8SIA4, GTSE1, GDF5, TACC3, MDFI, MN1, SMIM8, PLK1, DEPDC1, TNC, ZNF559, BGN, PGM2L1, TMTC2, RCN3, BRCA1, KIF4A, SVIL, NEK2, COL16A1, MET, TTK, RAD51AP1, CAVIN2, HLA-B, LGALS9, FOXM1, TNS4, SACK1D, SAMD5, CDCA8, FANCI, ARSI, PWWP3B, H1-5, LIN28B, BCL11A, KIF11, PKMYT1, ASPM, PDE3B, PABPC4L, TIMP3, IFIT1, H3C4, FUOM, GLI2, CXADR, NCALD, ASS1, OLFML1, PDE10A, FUT4, EDIL3, HFM1, SLC22A23, SORBS2, ORC6, H2BC15, COL6A3, PCDH17, PRKG1, KIF14, WDR76, CACNA1H, SPTLC3, PLA2R1, ROR1, CCDC34, PRDM8, H3C12, BACE2, RACGAP1, KIAA1755, CGNL1, SLC9A9, LMNB1, EPHA7, KRT80, NCAPG, DTL, ROR2, MEGF6, SLITRK5, MEST, BRIP1, EZH2, PPL, PPFIA2, HAPLN1, CDK1, KLHL23, ZIC5, PNMA8A, PLCL2, KIF2C, ENPP2, FAM13C, AEBP1, COL25A1, FNDC5, DMD, CNTN1, ACACB, C2CD4C, MYBL1, PYROXD2, MPP4, MYBL2, C6orf163, PTGER4, FKBP5, SLC2A14, WDR62, KIAA1671, CPXM1, PDE3A, MMP23B, SGK1, CSRNP3, SDC2, KIF26A, PLP1, EPHB6, ZIC2, PKNOX2, SKIDA1, MBP, SHOX2, SVEP1, ARHGDIB, PLEKHG3, OMD, CMBL, MAP2K6, MAF, APLN, NDC80, ST6GAL2, ESCO2, TNNT1, FOXP2, FIBIN, CDC20, SLC12A7, PBK, ADAM12, FGG, PER3, PDE1C, CDH4, OPCML, MCM5, KIF23, SCN2B, CDCA2, PTPN3, PCLAF, CSGALNACT1, SLC4A4, RRM2, BOC, PRKAA2, SPAG5, IFI44L, FOXO1, PARP8, SIX1, KIF20A, PRICKLE1, CAPN12, KNL1, H2AC11, KIF20B, MCM3, ATAD2, ZNF385D, RUNX1T1, CA11, ECSCR, CIT, KBTBD11, GINS2, SPC24, RHOJ, ZNF471, NLGN4X, ACTG2, SKA1, PIM1, PRUNE2, SOCS3, SCG5, DGKI
